Paper: PMC10524512
Source: Rummagene, which extracts columns of genes from supplementary tables. Genes are given as human symbols even where the study used another organism, and not in the table's order.

Column: v319.xml-Table_1-Mutation
Genes (16): BAP1, BRAF, CCND1, CDKN2A, EIF1AX, GNA11, GNAQ, KIT, MITF, NF1, NRAS, PDGFRA, PTEN, SF3B1, TERT, TP53
